Paper: PMC10963274
Source: Rummagene, which extracts columns of genes from supplementary tables. Genes are given as human symbols even where the study used another organism, and not in the table's order.

Column: 41551_2023_1067_MOESM1_ESM.pdf-4-Genes
Genes (6): AHSG, FGB, HP, ORM1, SERPINA1, TF

Column: 41551_2023_1067_MOESM1_ESM.pdf-6-AHSG
Genes (5): AHSG, HP, HPX, ORM1, TF
